Source: Rummagene, which extracts columns of genes from supplementary tables. Genes are given as human symbols even where the study used another organism, and not in the table's order.

Genes (8): SLC2A1, PGK1, SLC16A1, ENO1, HK1, HK2, GAPDH, PFKL
Column: cddiscovery20171.nxml--Gene_name
Caption: All these genes were significantly downregulated in the ALI cultures compared to SMC (P<0.001; **Table 1**)  Analyses of HIF-1α-induced genesSLC2A1HK1HK2PFKLGAPDHPGK1ENO1SLC16A1

Paper: PMC5327501
